Paper: PMC7010687
Source: Rummagene, which extracts columns of genes from supplementary tables. Genes are given as human symbols even where the study used another organism, and not in the table's order.

Column: 41598_2020_58939_MOESM3_ESM.xlsx-Supplementary_DEG-Unnamed_0
Caption: Supplementary Information 3
Genes (1390): AAMP AARS1 ABCB9 ABT1 ACAT1 ACIN1 ACOT8 ACSS1 ACTB ACTG1 ACTN4 ADA2 ADAM10 ADAM19 ADAM28 ADAM8 ADGRE5 ADI1 ADIPOR1 ADSL ADSS2 AGPAT5 AHCY AHNAK AIFM1 AIP AKAP13 AKAP9 AKR1B1 AKR7A2 ALDH9A1 ALDOA ALG2 ALG6 ALKBH4 ALKBH7 AMD1 ANAPC11 ANAPC16 ANG ANKRD10 ANKRD11 ANKRD12 ANKRD28 ANKRD36B ANKRD36C ANP32B ANTKMT ANXA11 ANXA2 AP2B1 AP2S1 AP5S1 APOBEC3G APRT AREG ARF1 ARF5 ARFGAP3 ARGLU1 ARHGAP30 ARHGAP4 ARHGAP45 ARHGEF1 ARHGEF7 ARID3A ARID4B ARIH2 ARL3 ARL4A ARL6IP4 ARL6IP5 ARPC2 ARPP19 ARSA ASB6 ASCC3 ASH1L ASPM ASPSCR1 ASXL1 ATF5 ATG12 ATG13 ATG4B ATG5 ATM ATOSA ATP13A1 ATP1A1 ATP1B3 ATP23 ATP2A3 ATP2B1 ATP5F1E ATP5IF1 ATP5MC2 ATP5MC3 ATP5MJ ATP5MK ATP5PF ATP5PO ATP6V0B ATP6V1F ATP6V1G1 ATP9B ATRX ATXN10 AUP1 AURKAIP1 B4GALT1 B4GALT3 B9D1 BACH1 BACH2 BAD BAG6 BAZ1B BAZ2A BCAS2 BCKDHA BCL2L11 BCL2L12 BCLAF1 BDP1 BET1L BIRC3 BIRC5 BIRC6 BLNK BLOC1S6 BORCS7 BPTF BRCA2 BRD4 BRI3BP BRWD1 BSDC1 BSG BTG1 BTG2 BTK BTN3A1 BTN3A2 BUB3 BUD23 BUD31 BZW1 C11orf24 C11orf58 C11orf98 C12orf75 C19orf53 C1QBP C22orf39 CACUL1 CALCOCO1 CAMLG CAMTA1 CAND1 CANX CAPNS1 CAPZB CARHSP1 CARS1 CASP1 CASP4 CBX3 CBX6 CCAR1 CCDC117 CCDC12 CCDC121 CCDC124 CCDC167 CCDC186 CCDC69 CCDC88A CCDC90B CCND2 CCNI CCNL1 CCS CD164 CD19 CD27 CD37 CD38 CD44 CD59 CD63 CD68 CD69 CD72 CD74 CD79A CD79B CD83 CD99 CDC123 CDC25B CDC26 CDC42 CDIPT CDK2AP2 CDK4 CDK5RAP3 CDK6 CDKN1A CELF2 CENPE CFAP298 CFL1 CFLAR CHCHD10 CHD2 CHD4 CHD7 CHMP2B CHPF CHST12 CIAO1 CIAO2B CIB1 CIDEB CIRSR CKAP4 CKS2 CLASRP CLIC1 CLK1 CLNS1A CLPB CLPTM1 CLTC CMC2 CMSS1 CNIH1 CNOT1 CNPPD1 CNPY3 COBLL1 COCH COMMD3 COMMD6 COMT COPA COPB1 COPS2 COPS6 CORO1A CORO1B COX16 COX17 COX5A COX6C COX7A2L COX7B COX8A CPNE1 CPNE3 CPNE5 CREB3L2 CRIPT CRYZ CSDE1 CSNK1A1 CSNK1E CSRNP1 CTCF CTSD CTSS CTSZ CUEDC2 CWC25 CXCR3 CXCR5 CYBA CYBC1 CYCS CYFIP2 CYP20A1 CYTH1 CYTH4 CYTIP DAP3 DARS1 DBI DBNL DCTN1 DCUN1D5 DCXR DDAH2 DDB1 DDIT4 DDT DDX1 DDX17 DDX18 DDX3X DDX3Y DDX42 DDX54 DDX56 DEGS1 DENND5B DERL3 DGKD DGLUCY DGUOK DHPS DHX38 DIAPH1 DMAC1 DNAAF2 DNAJA1 DNAJB1 DNAJB11 DNAJB9 DNAJC1 DNAJC4 DNAJC7 DNM2 DOK2 DPAGT1 DPM2 DUSP1 DUSP11 DUSP12 DUSP2 DUSP21 DUSP22 DUT DYNC2I2 DYNLL1 E2F4 EBNA1BP2 ECHDC1 ECPAS EDEM1 EDEM3 EDF1 EED EEF1D EEF1G EEF2 EGR1 EHD1 EHMT1 EI24 EIF1 EIF1AY EIF2A EIF2AK3 EIF2AK4 EIF2S2 EIF3G EIF3H EIF3J EIF4E2 EIF4G1 EIF5 EIF5A EIF5B EIF6 ELF1 ELL2 ELMOD2 ELOC ELOVL5 ELP3 EMC6 EMC7 EML4 ENO1 ENSA ENTPD4 EPB41 EPC1 EPS15 ERBIN ERGIC2 ERH ETFA ETHE1 ETNK1 ETS1 EXOC2 EXOC4 EXOSC1 EXOSC8 EZR FAAP20 FABP5 FAF2 FAM120A FAM133B FAM174A FAM174C FAM177A1 FAM204A FAM219B FAM32A FAM3C FAM50A FANCA FARS2 FASTK FBL FBXO25 FBXO7 FCGR2B FCHSD2 FCRL5 FEM1C FEN1 FIP1L1 FKBP11 FKBP1A FKBP2 FKBP3 FKBP8 FLII FLOT1 FLOT2 FNDC3A FNDC3B FOS FOSB FPGS FTH1 FTL FUBP1 FUOM FXR1 FXYD5 FYRD1 G3BP1 G3BP2 GABARAPL2 GADD45B GALNT1 GALNT2 GANAB GAPDH GCDH GCSH GDI1 GDI2 GEMIN7 GGA2 GGCT GGNBP2 GHITM GINM1 GLCCI1 GLG1 GLRX3 GLS GLT8D1 GLYR1 GMDS GMFG GMPPB GMPR2 GNAI2 GNAI3 GNAS GNG5 GNL3 GOLGA2 GOLGA4 GOLGB1 GORASP2 GOT1 GPAA1 GPR18 GPR25 GPX7 GRHPR GRK2 GRSF1 GSPT1 GSTO1 GSTZ1 GTF2A2 GYG1 H1-10 H1-2 H1-3 H1-4 H2AC19 H2AC8 H2AZ1 H2AZ2 H3-3B H4C3 HADH HADHA HAUS1 HAUS4 HBP1 HBS1L HCFC1 HCLS1 HCST HDAC1 HDAC2 HDAC7 HDAC9 HDLBP HEBP2 HELLS HERC2 HERPUD1 HIGD1A HIKESHI HINT1 HIPK2 HLA-A HLA-B HLA-C HLA-DPB1 HLA-DQA1 HLA-DQB1 HLA-DRB1 HLA-DRB5 HLA-E HLA-F HLA-G HMBS HMGA1 HMGB2 HMGB3 HMGN2 HMOX2 HNRNPA0 HNRNPDL HNRNPH1 HNRNPH3 HNRNPK HNRNPM HNRNPUL1 HSF1 HSH2D HSP90B1 HSPA13 HSPA5 HSPE1 HTATSF1 HTRA2 HYI HYOU1 ICAM2 ICAM3 IDE IDI1 IDS IER2 IFI16 IFITM1 IFNAR1 IFRD1 IFT25 IFT57 IGLL5 IKZF3 IL6 ILF2 ILF3 IMMP1L IMPDH1 INPP4A INPP5D INSIG1 INTS11 INTS15 IQGAP1 IQGAP2 IRF1 IRF2 IRF4 IRF7 ISG15 ISG20 ISOC1 ISOC2 ITFG1 ITGAL ITGB1 ITGB2 ITGB7 ITM2B ITM2C ITSN2 JAK1 JCHAIN JSRP1 JUN JUNB JUND KARS1 KCNA3 KCNK6 KCNN4 KDELR1 KDELR2 KDM2A KDM5A KDM5D KHDRBS1 KIF20B KLF10 KLF13 KLF2 KLF4 KLF6 KLHL14 KMT2A KMT2C KMT2E KPNB1 KRT10 KTN1 LAMP2 LAMTOR1 LAP3 LARP7 LASP1 LAT2 LDLRAP1 LENG8 LIME1 LMAN1 LMF2 LOC102724971 LONP2 LRP10 LRPAP1 LRRFIP2 LSM12 LSM2 LSM3 LSM4 LSM6 LSM7 LSM8 LSR LTB LUC7L3 LYN LYSMD3 MACF1 MACROH2A1 MAGED1 MAGOH MAN1A1 MAN2A1 MANEA MAP1LC3B MAP2K2 MAP4 MAP7D1 MAPK1IP1L MAPKAPK2 MAPRE1 MAT2B MBD1 MBD2 MBD4 MBNL1 MBNL2 MBTPS1 MCEE MCL1 MCM6 MDM2 MDM4 MED10 MED13L MEF2A MEI1 MESD METTL21A MGAT5 MIA3 MICOS10 MIS18BP1 MKKS MKNK2 MKRN1 MLEC MLX MMADHC MNAT1 MOGS MON2 MORF4L2 MPC2 MPDU1 MPHOSPH9 MPST MPV17 MPV17L2 MRPL13 MRPL16 MRPL18 MRPL23 MRPL24 MRPL33 MRPL34 MRPL35 MRPL38 MRPL39 MRPL40 MRPL49 MRPL54 MRPS12 MRPS2 MRPS21 MRPS28 MRPS31 MS4A1 MSI2 MTCH2 MTG2 MTMR6 MTRES1 MTRF1L MTX1 MVB12A MVP MYADM MYCBP2 MYD88 MYG1 MYH9 MZB1 MZT2A N4BP2L2 NAA10 NAA15 NAA50 NACA NAP1L1 NARS1 NBDY NBEAL1 NCF1 NCF4 NCKAP1L NCOA3 NCOR1 NDUFA11 NDUFA12 NDUFA2 NDUFA6 NDUFA9 NDUFAF3 NDUFB2 NDUFB3 NDUFB6 NDUFB7 NDUFC1 NDUFS4 NDUFS7 NELFE NFATC2IP NFE2L1 NFE2L2 NFKBIA NFKBIB NGRN NHP2 NIN NINJ2 NIPA2 NLRC3 NLRP1 NME1 NME2 NMT1 NOLC1 NOMO1 NOP10 NOP16 NOP53 NOP56 NOP58 NPAT NPM1 NR4A1 NR4A2 NRBP1 NSA2 NSD3 NSMAF NSUN5 NTAQ1 NTPCR NUBP2 NUCB2 NUDCD2 NUDT1 NUDT4 NUFIP2 NUMB NUP210 NUP58 NXPE3 OAS1 OGA OGG1 OGT OPA1 ORMDL1 ORMDL2 ORMDL3 OSBPL8 OSTF1 OVCA2 OXA1L PABPC1 PAFAH1B1 PALM2AKAP2 PAPOLA PAPSS1 PARL PARP14 PARP15 PARP4 PAXX PBXIP1 PCBP1 PCCA PCNP PDCD10 PDCD2L PDCD4 PDE4B PDE4D PDIA4 PDIA6 PDK1 PDSS2 PDXDC1 PELI1 PFDN2 PFDN4 PFDN6 PGLS PHAX PHB2 PHF20L1 PHF3 PHGDH PHYKPL PIH1D1 PIK3CG PIM2 PITPNB PKN2 PLAAT2 PLAAT4 PLCG2 PLCL2 PLD4 PLEKHA8 PLEKHB2 PLP2 PLPP5 PMAIP1 PMM2 PMPCB PMVK PNISR PNOC PNPLA2 PNPLA8 PNRC1 PNRC2 POC5 POGZ POLD4 POLR2B POLR2C POLR2H POLR2J POLR2J3 POLR3C POLR3GL POMP POU2AF1 PPA1 PPIA PPM1K PPP1R10 PPP1R15A PPP1R18 PPP1R7 PPP2R5E PPP3CC PPP4R2 PPP4R3A PPP5C PQBP1 PRDM1 PRDM2 PRDX2 PRDX3 PRDX4 PRKACB PRKAR1A PRKCB PRKCI PRKCSH PRKD2 PRKRA PRMT2 PRP4K PRPF19 PRPF31 PRPF38B PRRC2A PRRC2C PSAP PSAT1 PSMA4 PSMB1 PSMB10 PSMB2 PSMB4 PSMB6 PSMD2 PSMD3 PSMD4 PSME2 PSMF1 PSMG2 PSPC1 PTBP1 PTGES2 PTK2B PTMA PTP4A1 PTPN6 PTPRCAP PTRH2 PTTG1 PYURF R3HDM4 RAB24 RAB2A RAB30 RAB3GAP1 RABAC1 RABEP1 RABL6 RAD21 RAD23A RAD51C RAF1 RAN RANGRF RAP1A RAP1B RAPGEF6 RARS1 RASGRP3 RASSF5 RB1 RBBP4 RBIS RBL2 RBM39 RBM4 RBM42 RBM4B RBM5 RBMX RBMX2 RC3H1 RCSD1 RDX REEP3 REEP5 REL REV3L REX1BD RFC1 RGS2 RHBDD1 RHBDD2 RHEX RHOA RHOB RHOH RHOQ RIC1 RICTOR RING1 RIOK1 RNASE6 RNASEH1 RNASEH2B RNASET2 RNF10 RNF126 RNF145 RNF149 RNF181 RNF19A RNF7 RNFT1 RNGTT RNH1 RNPEPL1 ROCK1 ROMO1 RPA3 RPAP2 RPF2 RPN2 RPUSD1 RRBP1 RRM2 RRP12 RRP36 RSL1D1 RSRC2 RSRP1 RSU1 RTN3 RTRAF RUVBL1 RUVBL2 S100A10 S100A4 S100A6 SAE1 SAFB SAMSN1 SAR1A SARAF SAT1 SAT2 SBDS SCAF11 SCAF4 SCAF8 SCAMP3 SCAND1 SCARB2 SCNM1 SCPEP1 SCYL1 SDCCAG8 SDF4 SDHB SDR39U1 SEC13 SEC14L1 SEC24A SEC24C SEC61A1 SEC63 SECISBP2L SEL1L SEL1L3 SELENOI SELENOS SELPLG SERINC1 SERTAD1 SET SETD5 SF1 SF3A2 SF3A3 SF3B2 SF3B4 SF3B6 SFPQ SGTA SHC1 SHFL SHISA5 SHKBP1 SIGMAR1 SIL1 SINHCAF SKP2 SLAMF7 SLBP SLC17A9 SLC19A1 SLC25A5 SLC2A3 SLC30A5 SLC35A4 SLC35H1 SLC38A1 SLC38A10 SLC38A2 SLC39A3 SLC39A7 SLC3A2 SLC43A3 SLC44A1 SLC50A1 SLC75A1 SLX9 SMARCA2 SMARCA4 SMARCE1 SMC1A SMC5 SMCHD1 SMDT1 SMG1 SMIM15 SMNDC1 SMUG1 SNAP23 SND1 SNRNP25 SNRNP40 SNRNP48 SNRNP70 SNRPA1 SNRPC SNRPD1 SNRPD2 SNW1 SNX1 SNX6 SOD2 SON SP100 SP140 SPATS2 SPCS1 SPCS2 SPCS3 SPPL2A SPSB3 SPTY2D1 SQSTM1 SREK1 SRM SRP54 SRP68 SRPRB SRRM2 SRSF3 SRSF4 SRSF5 SRSF7 SRSF9 SSR4 ST8SIA4 STAG1 STAG2 STARD7 STIP1 STK25 STMN1 STMP1 STOML2 STRIP1 STT3B STXBP2 SUMO3 SUN2 SUPT5H SYAP1 SYNGR2 SYTL1 SYVN1 SZRD1 TACC1 TADA3 TAF11 TAF15 TAF8 TAF9 TAGAP TANK TAP1 TAPBPL TAX1BP1 TBC1D10C TBC1D22A TBCB TBPL1 TCF25 TCF3 TCIRG1 TCL1A TCTN3 TECR TENT5C TERF2IP TFRC TGOLN2 THAP4 THOP1 TIAL1 TIPRL TK1 TKT TLE4 TLK1 TM2D1 TM9SF2 TM9SF4 TMED1 TMED10 TMED2 TMED4 TMED5 TMEM101 TMEM115 TMEM134 TMEM141 TMEM156 TMEM160 TMEM161A TMEM167A TMEM167B TMEM179B TMEM183A TMEM205 TMEM208 TMEM230 TMEM248 TMEM259 TMEM263 TMEM50B TMEM59 TMEM9B TMF1 TMOD3 TMPO TMX1 TNFAIP3 TNFRSF13C TNIP1 TNRC6A TOMM22 TOMM7 TOMM70 TOP1 TOX4 TP53INP1 TPCN2 TPD52 TPI1 TPM4 TPP2 TPRA1 TRA2A TRA2B TRAM2 TRAPPC5 TRAPPC8 TRIB1 TRIM26 TRIM28 TRIM38 TRIO TRIR TRNAU1AP TRPC4AP TRUB2 TSC22D3 TSPAN3 TSPAN31 TTC3 TTN TUBA1A TUBA1B TUBA4A TUBB TUBB4B TUBG1 TUBGCP2 TUFM TUT4 TXN TXNDC11 TXNDC12 TXNDC17 TXNDC5 TXNIP TXNL1 TYK2 U2SURP UAP1 UBA1 UBC UBE2A UBE2E3 UBE2I UBE2J1 UBE2J2 UBE2K UBE2N UBE2V1 UBE3A UBR4 UBR5 UBTF UBXN1 UBXN4 UCP2 UFSP2 UGGT1 UNC13D UNC45A UPF2 UPF3B UQCC2 UQCRFS1 URM1 USP15 USP3 USP34 USP8 UVRAG VAMP5 VAMP8 VAPA VAPB VBP1 VDAC1 VIRMA VMA21 VPS13C VPS25 VPS28 VPS29 VPS4B VPS51 WAC WARS1 WASHC3 WBP11 WBP2 WDR12 WDR74 WDR83OS WIPF1 WIPI1 XBP1 XRCC5 XRN1 XRN2 YIPF1 YIPF2 YPEL3 YPEL5 YWHAG YWHAQ YY1 ZBP1 ZBTB38 ZC3H18 ZCCHC10 ZCCHC7 ZEB2 ZFAND2B ZFAND5 ZFP36 ZFP36L2 ZMPSTE24 ZNF106 ZNF207 ZNF331 ZNF37A ZNF430 ZNF511 ZNF580 ZNF593 ZNF706 ZNG1A ZNG1B ZNRD2 ZRANB2 ZZEF1

Column: 41598_2020_58939_MOESM3_ESM.xlsx-Supplementary_DEG-gene
Caption: Supplementary Information 3
Genes (1386): AAMP AARS1 ABCB9 ABT1 ACAT1 ACIN1 ACOT8 ACSS1 ACTB ACTG1 ACTN4 ADA2 ADAM10 ADAM19 ADAM28 ADAM8 ADGRE5 ADI1 ADIPOR1 ADSL ADSS2 AGPAT5 AHCY AHNAK AIFM1 AIP AKAP13 AKAP9 AKR1B1 AKR7A2 ALDH9A1 ALDOA ALG2 ALG6 ALKBH4 ALKBH7 AMD1 ANAPC11 ANAPC16 ANG ANKRD10 ANKRD11 ANKRD12 ANKRD28 ANKRD36B ANKRD36C ANP32B ANTKMT ANXA11 ANXA2 AP2B1 AP2S1 AP5S1 APOBEC3G APRT AREG ARF1 ARF5 ARFGAP3 ARGLU1 ARHGAP30 ARHGAP4 ARHGAP45 ARHGEF1 ARHGEF7 ARID3A ARID4B ARIH2 ARL3 ARL4A ARL6IP4 ARL6IP5 ARPC2 ARPP19 ARSA ASB6 ASCC3 ASH1L ASPM ASPSCR1 ASXL1 ATF5 ATG12 ATG13 ATG4B ATG5 ATM ATOSA ATP13A1 ATP1A1 ATP1B3 ATP23 ATP2A3 ATP2B1 ATP5F1E ATP5IF1 ATP5MC2 ATP5MC3 ATP5MJ ATP5MK ATP5PF ATP5PO ATP6V0B ATP6V1F ATP6V1G1 ATP9B ATRX ATXN10 AUP1 AURKAIP1 B4GALT1 B4GALT3 B9D1 BACH1 BACH2 BAD BAG6 BAZ1B BAZ2A BCAS2 BCKDHA BCL2L11 BCL2L12 BCLAF1 BDP1 BET1L BIRC3 BIRC5 BIRC6 BLNK BLOC1S6 BORCS7 BPTF BRCA2 BRD4 BRI3BP BRWD1 BSDC1 BSG BTG1 BTG2 BTK BTN3A1 BTN3A2 BUB3 BUD23 BUD31 BZW1 C11orf24 C11orf58 C11orf98 C12orf75 C19orf53 C1QBP C22orf39 CACUL1 CALCOCO1 CAMLG CAMTA1 CAND1 CANX CAPNS1 CAPZB CARHSP1 CARS1 CASP1 CASP4 CBX3 CBX6 CCAR1 CCDC117 CCDC12 CCDC124 CCDC167 CCDC186 CCDC69 CCDC88A CCDC90B CCND2 CCNI CCNL1 CCS CD164 CD19 CD27 CD37 CD38 CD44 CD59 CD63 CD68 CD69 CD72 CD74 CD79A CD79B CD83 CD99 CDC123 CDC25B CDC26 CDC42 CDIPT CDK2AP2 CDK4 CDK5RAP3 CDK6 CDKN1A CELF2 CENPE CFAP298 CFL1 CFLAR CHCHD10 CHD2 CHD4 CHD7 CHMP2B CHPF CHST12 CIAO1 CIAO2B CIB1 CIDEB CIRSR CKAP4 CKS2 CLASRP CLIC1 CLK1 CLNS1A CLPB CLPTM1 CLTC CMC2 CMSS1 CNIH1 CNOT1 CNPPD1 CNPY3 COBLL1 COCH COMMD3 COMMD6 COMT COPA COPB1 COPS2 COPS6 CORO1A CORO1B COX16 COX17 COX5A COX6C COX7A2L COX7B COX8A CPNE1 CPNE3 CPNE5 CREB3L2 CRIPT CRYZ CSDE1 CSNK1A1 CSNK1E CSRNP1 CTCF CTSD CTSS CTSZ CUEDC2 CWC25 CXCR3 CXCR5 CYBA CYBC1 CYCS CYFIP2 CYP20A1 CYTH1 CYTH4 CYTIP DAP3 DARS1 DBI DBNL DCTN1 DCUN1D5 DCXR DDAH2 DDB1 DDIT4 DDT DDX1 DDX17 DDX18 DDX3X DDX3Y DDX42 DDX54 DDX56 DEGS1 DENND5B DERL3 DGKD DGLUCY DGUOK DHPS DHX38 DIAPH1 DMAC1 DNAAF2 DNAJA1 DNAJB1 DNAJB11 DNAJB9 DNAJC1 DNAJC4 DNAJC7 DNM2 DOK2 DPAGT1 DPM2 DUSP1 DUSP11 DUSP2 DUSP22 DUT DYNC2I2 DYNLL1 E2F4 EBNA1BP2 ECHDC1 ECPAS EDEM1 EDEM3 EDF1 EED EEF1D EEF1G EEF2 EGR1 EHD1 EHMT1 EI24 EIF1 EIF1AY EIF2A EIF2AK3 EIF2AK4 EIF2S2 EIF3G EIF3H EIF3J EIF4E2 EIF4G1 EIF5 EIF5A EIF5B EIF6 ELF1 ELL2 ELMOD2 ELOC ELOVL5 ELP3 EMC6 EMC7 EML4 ENO1 ENSA ENTPD4 EPB41 EPC1 EPS15 ERBIN ERGIC2 ERH ETFA ETHE1 ETNK1 ETS1 EXOC2 EXOC4 EXOSC1 EXOSC8 EZR FAAP20 FABP5 FAF2 FAM120A FAM133B FAM174A FAM174C FAM177A1 FAM204A FAM219B FAM32A FAM3C FAM50A FANCA FARS2 FASTK FBL FBXO25 FBXO7 FCGR2B FCHSD2 FCRL5 FEM1C FEN1 FIP1L1 FKBP11 FKBP1A FKBP2 FKBP3 FKBP8 FLII FLOT1 FLOT2 FNDC3A FNDC3B FOS FOSB FPGS FTH1 FTL FUBP1 FUOM FXR1 FXYD5 FYRD1 G3BP1 G3BP2 GABARAPL2 GADD45B GALNT1 GALNT2 GANAB GAPDH GCDH GCSH GDI1 GDI2 GEMIN7 GGA2 GGCT GGNBP2 GHITM GINM1 GLCCI1 GLG1 GLRX3 GLS GLT8D1 GLYR1 GMDS GMFG GMPPB GMPR2 GNAI2 GNAI3 GNAS GNG5 GNL3 GOLGA2 GOLGA4 GOLGB1 GORASP2 GOT1 GPAA1 GPR18 GPR25 GPX7 GRHPR GRK2 GRSF1 GSPT1 GSTO1 GSTZ1 GTF2A2 GYG1 H1-10 H1-2 H1-3 H1-4 H2AC19 H2AC8 H2AZ1 H2AZ2 H3-3B H4C3 HADH HADHA HAUS1 HAUS4 HBP1 HBS1L HCFC1 HCLS1 HCST HDAC1 HDAC2 HDAC7 HDAC9 HDLBP HEBP2 HELLS HERC2 HERPUD1 HIGD1A HIKESHI HINT1 HIPK2 HLA-A HLA-B HLA-C HLA-DPB1 HLA-DQA1 HLA-DQB1 HLA-DRB1 HLA-DRB5 HLA-E HLA-F HLA-G HMBS HMGA1 HMGB2 HMGB3 HMGN2 HMOX2 HNRNPA0 HNRNPDL HNRNPH1 HNRNPH3 HNRNPK HNRNPM HNRNPUL1 HSF1 HSH2D HSP90B1 HSPA13 HSPA5 HSPE1 HTATSF1 HTRA2 HYI HYOU1 ICAM2 ICAM3 IDE IDI1 IDS IER2 IFI16 IFITM1 IFNAR1 IFRD1 IFT25 IFT57 IGLL5 IKZF3 IL6 ILF2 ILF3 IMMP1L IMPDH1 INPP4A INPP5D INSIG1 INTS11 INTS15 IQGAP1 IQGAP2 IRF1 IRF2 IRF4 IRF7 ISG15 ISG20 ISOC1 ISOC2 ITFG1 ITGAL ITGB1 ITGB2 ITGB7 ITM2B ITM2C ITSN2 JAK1 JCHAIN JSRP1 JUN JUNB JUND KARS1 KCNA3 KCNK6 KCNN4 KDELR1 KDELR2 KDM2A KDM5A KDM5D KHDRBS1 KIF20B KLF10 KLF13 KLF2 KLF4 KLF6 KLHL14 KMT2A KMT2C KMT2E KPNB1 KRT10 KTN1 LAMP2 LAMTOR1 LAP3 LARP7 LASP1 LAT2 LDLRAP1 LENG8 LIME1 LMAN1 LMF2 LOC102724971 LONP2 LRP10 LRPAP1 LRRFIP2 LSM12 LSM2 LSM3 LSM4 LSM6 LSM7 LSM8 LSR LTB LUC7L3 LYN LYSMD3 MACF1 MACROH2A1 MAGED1 MAGOH MAN1A1 MAN2A1 MANEA MAP1LC3B MAP2K2 MAP4 MAP7D1 MAPK1IP1L MAPKAPK2 MAPRE1 MAT2B MBD1 MBD2 MBD4 MBNL1 MBNL2 MBTPS1 MCEE MCL1 MCM6 MDM2 MDM4 MED10 MED13L MEF2A MEI1 MESD METTL21A MGAT5 MIA3 MICOS10 MIS18BP1 MKKS MKNK2 MKRN1 MLEC MLX MMADHC MNAT1 MOGS MON2 MORF4L2 MPC2 MPDU1 MPHOSPH9 MPST MPV17 MPV17L2 MRPL13 MRPL16 MRPL18 MRPL23 MRPL24 MRPL33 MRPL34 MRPL35 MRPL38 MRPL39 MRPL40 MRPL49 MRPL54 MRPS12 MRPS2 MRPS21 MRPS28 MRPS31 MS4A1 MSI2 MTCH2 MTG2 MTMR6 MTRES1 MTRF1L MTX1 MVB12A MVP MYADM MYCBP2 MYD88 MYG1 MYH9 MZB1 MZT2A N4BP2L2 NAA10 NAA15 NAA50 NACA NAP1L1 NARS1 NBDY NBEAL1 NCF1 NCF4 NCKAP1L NCOA3 NCOR1 NDUFA11 NDUFA12 NDUFA2 NDUFA6 NDUFA9 NDUFAF3 NDUFB2 NDUFB3 NDUFB6 NDUFB7 NDUFC1 NDUFS4 NDUFS7 NELFE NFATC2IP NFE2L1 NFE2L2 NFKBIA NFKBIB NGRN NHP2 NIN NINJ2 NIPA2 NLRC3 NLRP1 NME1 NME2 NMT1 NOLC1 NOMO1 NOP10 NOP16 NOP53 NOP56 NOP58 NPAT NPM1 NR4A1 NR4A2 NRBP1 NSA2 NSD3 NSMAF NSUN5 NTAQ1 NTPCR NUBP2 NUCB2 NUDCD2 NUDT1 NUDT4 NUFIP2 NUMB NUP210 NUP58 NXPE3 OAS1 OGA OGG1 OGT OPA1 ORMDL1 ORMDL2 ORMDL3 OSBPL8 OSTF1 OVCA2 OXA1L PABPC1 PAFAH1B1 PALM2AKAP2 PAPOLA PAPSS1 PARL PARP14 PARP15 PARP4 PAXX PBXIP1 PCBP1 PCCA PCNP PDCD10 PDCD2L PDCD4 PDE4B PDE4D PDIA4 PDIA6 PDK1 PDSS2 PDXDC1 PELI1 PFDN2 PFDN4 PFDN6 PGLS PHAX PHB2 PHF20L1 PHF3 PHGDH PHYKPL PIH1D1 PIK3CG PIM2 PITPNB PKN2 PLAAT2 PLAAT4 PLCG2 PLCL2 PLD4 PLEKHA8 PLEKHB2 PLP2 PLPP5 PMAIP1 PMM2 PMPCB PMVK PNISR PNOC PNPLA2 PNPLA8 PNRC1 PNRC2 POC5 POGZ POLD4 POLR2B POLR2C POLR2H POLR2J POLR2J3 POLR3C POLR3GL POMP POU2AF1 PPA1 PPIA PPM1K PPP1R10 PPP1R15A PPP1R18 PPP1R7 PPP2R5E PPP3CC PPP4R2 PPP4R3A PPP5C PQBP1 PRDM1 PRDM2 PRDX2 PRDX3 PRDX4 PRKACB PRKAR1A PRKCB PRKCI PRKCSH PRKD2 PRKRA PRMT2 PRP4K PRPF19 PRPF31 PRPF38B PRRC2A PRRC2C PSAP PSAT1 PSMA4 PSMB1 PSMB10 PSMB2 PSMB4 PSMB6 PSMD2 PSMD3 PSMD4 PSME2 PSMF1 PSMG2 PSPC1 PTBP1 PTGES2 PTK2B PTMA PTP4A1 PTPN6 PTPRCAP PTRH2 PTTG1 PYURF R3HDM4 RAB24 RAB2A RAB30 RAB3GAP1 RABAC1 RABEP1 RABL6 RAD21 RAD23A RAD51C RAF1 RAN RANGRF RAP1A RAP1B RAPGEF6 RARS1 RASGRP3 RASSF5 RB1 RBBP4 RBIS RBL2 RBM39 RBM4 RBM42 RBM4B RBM5 RBMX RBMX2 RC3H1 RCSD1 RDX REEP3 REEP5 REL REV3L REX1BD RFC1 RGS2 RHBDD1 RHBDD2 RHEX RHOA RHOB RHOH RHOQ RIC1 RICTOR RING1 RIOK1 RNASE6 RNASEH1 RNASEH2B RNASET2 RNF10 RNF126 RNF145 RNF149 RNF181 RNF19A RNF7 RNFT1 RNGTT RNH1 RNPEPL1 ROCK1 ROMO1 RPA3 RPAP2 RPF2 RPN2 RPUSD1 RRBP1 RRM2 RRP12 RRP36 RSL1D1 RSRC2 RSRP1 RSU1 RTN3 RTRAF RUVBL1 RUVBL2 S100A10 S100A4 S100A6 SAE1 SAFB SAMSN1 SAR1A SARAF SAT1 SAT2 SBDS SCAF11 SCAF4 SCAF8 SCAMP3 SCAND1 SCARB2 SCNM1 SCPEP1 SCYL1 SDCCAG8 SDF4 SDHB SDR39U1 SEC13 SEC14L1 SEC24A SEC24C SEC61A1 SEC63 SECISBP2L SEL1L SEL1L3 SELENOI SELENOS SELPLG SERINC1 SERTAD1 SET SETD5 SF1 SF3A2 SF3A3 SF3B2 SF3B4 SF3B6 SFPQ SGTA SHC1 SHFL SHISA5 SHKBP1 SIGMAR1 SIL1 SINHCAF SKP2 SLAMF7 SLBP SLC17A9 SLC19A1 SLC25A5 SLC2A3 SLC30A5 SLC35A4 SLC35H1 SLC38A1 SLC38A10 SLC38A2 SLC39A3 SLC39A7 SLC3A2 SLC43A3 SLC44A1 SLC50A1 SLC75A1 SLX9 SMARCA2 SMARCA4 SMARCE1 SMC1A SMC5 SMCHD1 SMDT1 SMG1 SMIM15 SMNDC1 SMUG1 SNAP23 SND1 SNRNP25 SNRNP40 SNRNP48 SNRNP70 SNRPA1 SNRPC SNRPD1 SNRPD2 SNW1 SNX1 SNX6 SOD2 SON SP100 SP140 SPATS2 SPCS1 SPCS2 SPCS3 SPPL2A SPSB3 SPTY2D1 SQSTM1 SREK1 SRM SRP54 SRP68 SRPRB SRRM2 SRSF3 SRSF4 SRSF5 SRSF7 SRSF9 SSR4 ST8SIA4 STAG1 STAG2 STARD7 STIP1 STK25 STMN1 STMP1 STOML2 STRIP1 STT3B STXBP2 SUMO3 SUN2 SUPT5H SYAP1 SYNGR2 SYTL1 SYVN1 SZRD1 TACC1 TADA3 TAF11 TAF15 TAF8 TAF9 TAGAP TANK TAP1 TAPBPL TAX1BP1 TBC1D10C TBC1D22A TBCB TBPL1 TCF25 TCF3 TCIRG1 TCL1A TCTN3 TECR TENT5C TERF2IP TFRC TGOLN2 THAP4 THOP1 TIAL1 TIPRL TK1 TKT TLE4 TLK1 TM2D1 TM9SF2 TM9SF4 TMED1 TMED10 TMED2 TMED4 TMED5 TMEM101 TMEM115 TMEM134 TMEM141 TMEM156 TMEM160 TMEM161A TMEM167A TMEM167B TMEM179B TMEM183A TMEM205 TMEM208 TMEM230 TMEM248 TMEM259 TMEM263 TMEM50B TMEM59 TMEM9B TMF1 TMOD3 TMPO TMX1 TNFAIP3 TNFRSF13C TNIP1 TNRC6A TOMM22 TOMM7 TOMM70 TOP1 TOX4 TP53INP1 TPCN2 TPD52 TPI1 TPM4 TPP2 TPRA1 TRA2A TRA2B TRAM2 TRAPPC5 TRAPPC8 TRIB1 TRIM26 TRIM28 TRIM38 TRIO TRIR TRNAU1AP TRPC4AP TRUB2 TSC22D3 TSPAN3 TTC3 TTN TUBA1A TUBA1B TUBA4A TUBB TUBB4B TUBG1 TUBGCP2 TUFM TUT4 TXN TXNDC11 TXNDC12 TXNDC17 TXNDC5 TXNIP TXNL1 TYK2 U2SURP UAP1 UBA1 UBC UBE2A UBE2E3 UBE2I UBE2J1 UBE2J2 UBE2K UBE2N UBE2V1 UBE3A UBR4 UBR5 UBTF UBXN1 UBXN4 UCP2 UFSP2 UGGT1 UNC13D UNC45A UPF2 UPF3B UQCC2 UQCRFS1 URM1 USP15 USP3 USP34 USP8 UVRAG VAMP5 VAMP8 VAPA VAPB VBP1 VDAC1 VIRMA VMA21 VPS13C VPS25 VPS28 VPS29 VPS4B VPS51 WAC WARS1 WASHC3 WBP11 WBP2 WDR12 WDR74 WDR83OS WIPF1 WIPI1 XBP1 XRCC5 XRN1 XRN2 YIPF1 YIPF2 YPEL3 YPEL5 YWHAG YWHAQ YY1 ZBP1 ZBTB38 ZC3H18 ZCCHC10 ZCCHC7 ZEB2 ZFAND2B ZFAND5 ZFP36 ZFP36L2 ZMPSTE24 ZNF106 ZNF207 ZNF331 ZNF37A ZNF430 ZNF511 ZNF580 ZNF593 ZNF706 ZNG1A ZNG1B ZNRD2 ZRANB2 ZZEF1
